Paper: PMC13783736
Gene lists read by software from the paper's tables and supplementary files (Rummagene). Names were converted to human gene symbols, whatever the organism studied; row order is not kept.

Column: 40359_2026_5407_MOESM1_ESM.docx-1-Deleted_item
Genes (5): ENPP3, TWF1, NDUFA2, NDUFA5, NDUFA6
